Paper: PMC9812100
Gene lists read by software from the paper's tables and supplementary files (Rummagene). Names were converted to human gene symbols, whatever the organism studied; row order is not kept.

Column: AOGS-101-1074-s003.xlsx-ECVSEU_expr_diff_pvalue_filter-Unnamed_8
Caption: EC tissues, of which 656 genes were up‐regulated and 581 down‐regulated (Figure 4A, Table **S6**)  Table S6  Click here for additional data file
Genes (1107): MANSC1, PLCB1, ZSCAN1, LEPROTL1, GLP2R, PROK1, MPV17L, SYT7, PDLIM5, PROS1, LYZ, C1orf226, ELMO1, ASPH, CDK5R2, VSNL1, CTSF, HCAR2, SHANK2, SEMA3C, TBX15, CDH23, CXCR6, PLA2G6, LGALS3, XKRX, CTSS, EHF, PMP22, E2F2, LRRC49, PGRMC2, VASH2, CYP19A1, DYNLT3, NACA, SMG1, CCDC88A, KSR1, GLIPR1L2, FGF12, CDK16, CTNNA2, SIAH1, DGKI, CUX2, SDR42E1, GIMAP6, BMP4, HTR1B, SP9, CRYZL1, TRAF3IP2, ASB4, SULT1B1, MGP, SIGLEC9, THBS1, H2BC14, COL16A1, RMND5B, CPNE4, CER1, ARK2C, SIGLEC1, BAG1, SHISA9, TRIOBP, CHD7, USH1G, BCL11A, NXPE3, PLIN5, TIFAB, ZEB2, PUS1, EPN1, VSTM4, GK3, MEIS2, PPP1R7, PTTG2, C1S, KCNJ13, ARHGEF7, PNMA8C, STRA6, H4C13, ODC1, PSMD8, UTRN, RALGDS, STX5, SERP1, PHF20L1, PREX1, CYP7A1, PPIG, PERP, UGT1A1, RERG, TAAR1, SSR1, EFR3B, ANKMY1, GABRA2, COL1A1, FSD1L, MZT2B, L1TD1, KIF4A, CHST9, SPRR2F, ACTBL2, COLEC12, SCARB1, NKX3-1, ADAMTS1, JAKMIP2, FOXC2, TPPP3, IFIT1, ERBB3, STC2, HOATZ, SDCBP2, PAPPA2, FBLN1, KRT8, NCOA7, CGREF1, PALLD, RSPO4, SYTL2, B4GALNT3, CBX2, KLHL10, CRYAB, CITED2, IWS1, CCSER2, CFI, ARPP19, AKAP13, RNF141, SGTA, PLS3, GLMP, LRRC26, CAPZB, CALD1, FRY, ACKR5, PTPA, CA12, MPPED2, PROX1, ZMAT3, PLCH1, SLC22A23, ATP6V1C2, CAMTA1, CAMKK2, THBD, LHFPL4, NTRK3, CFAP65, SLC16A10, ACTG2, FPGT-TNNI3K, NUP50, MRPL23, LRRC4C, NF2, CYBRD1, MGST3, MBL2, FXYD3, LRPAP1, GNAL, CDK2AP1, BCAS1, CPEB1, TMEM229A, OVCH2, LRP1, ME2, RIMS3, TSPAN4, SKA1, ZNF729, PRMT2, STT3A, ASCL1, DOCK4, SOX4, THBS2, ANKRD44, PLEKHA5, SLITRK2, PKDREJ, HNRNPC, NPAS3, GRIN3A, LRIG3, TRIP10, ECI1, CLDN10, CDH15, SKOR1, BLTP1, TOR3A, SLC1A3, TMEM47, NDST3, MYH9, MEF2C, ABCD2, GABRG1, ZNF527, IFNA6, NAP1L4, NDRG2, HID1, OPTN, URGCP, CREB3L1, ERGIC1, RBM20, CPEB3, KCNS2, NFASC, PAICS, ITGB2, ADPRH, XKR4, ZNF365, H3C11, CD81, MGARP, CACNA1G, STIP1, H2AC12, CTSB, ADAM23, TRIM67, FKBP4, C1QL2, ARL14EP, ZNF26, ABRAXAS1, GAB3, KCNMB4, MGST1, TMEM236, MECOM, SEMA3E, SMAP2, SPATA17, STX18, TRIM44, OR10H1, PLOD1, BGN, CFAP221, TSPYL6, CCDC33, ANKRD13D, HMOX1, DPP6, ERO1B, SLC26A11, MARVELD3, PITPNA, GRAMD1B, HYDIN, GBP7, PTCH1, SIRPD, SPTBN1, MYOZ3, ARHGEF38, EZHIP, NDUFV2, HASPIN, HYAL2, ARSD, RUNX2, TPH1, TRMT9B, RAB3IP, GLUD2, LHX9, DHRS9, KCND1, PTK7, TENM4, PDE1C, CNR2, PCDH19, TTC22, OR10Z1, ZNF483, DACH2, PEG3, RCN1, CD276, CNRIP1, ITGB1, GPC1, RIN3, LEKR1, CSRP1, STMN2, RPS6KA2, SPINT2, ZNF589, DTX3, NAA60, DNAJB13, PSD2, TCERG1L, SEMA6B, CFAP54, GPR63, VDR, RAB44, CXorf38, C3orf80, MYEF2, LIX1L, JPT2, TMPRSS15, ZNF440, EPB41L4B, GLT8D1, PIMREG, ACCS, ST8SIA6, LRFN2, TMEM125, DCN, MGAT1, KNOP1, CITED4, PIH1D2, CYP4F11, PRKAB1, GRIN2A, A4GNT, SNTN, CALCOCO1, SLCO2B1, BRIP1, FMN1, CASQ1, SOWAHD, ZNF124, PTPRB, TSPAN2, PHF12, SSTR3, ANKRD34C, GPX3, TST, EXPH5, CD163, DEPP1, TBXAS1, SUCLA2, GPNMB, TMEM130, SUGCT, CDC6, GMNN, SEC14L1, SYT15, UNC5D, DDX55, GMFG, C2orf66, GREM1, POLD4, CDH1, ADAM19, SIRPB1, MAB21L1, FZD7, MUC6, CASR, AEBP1, TCIM, SSTR2, WDPCP, H2BC21, ABL1, STXBP1, FPR1, SCNN1A, RTRAF, IL11, ZNF574, SPI1, TMEM154, MRPL42, PAK3, DSTN, LOX, PTDSS1, TMEM17, APPL2, HNF1B, SLC40A1, TNFSF14, TPRG1, OR1J1, EPOP, CHST13, ZNF23, SCRT2, MAPRE2, PTPRC, TOP2A, FEM1B, GJB1, VIPR2, NFE2L2, H1-7, CCT3, PDK3, RBM17, PPT1, RAB3C, AKAP6, CD79A, CHD6, FAM234A, SPRY1, HSD17B2, CXCL12, EDDM3A, INPP4B, PEG10, ADGRL2, TRAF4, ATP5F1A, MPHOSPH6, ZNF549, RASEF, TMED3, B4GALT1, PTPN3, H2BC9, BMP3, IQANK1, C17orf113, RCVRN, JAZF1, AKAP12, PIEZO2, PKD1L3, RNASET2, CABP1, IL1R1, SIN3B, COL12A1, ZIM2, SARS2, GP5, MYO5B, HRH4, TBCEL, CTLA4, SGK1, SC5D, ADD2, LAMA4, H3C1, ZBTB45, EPHA10, PEX14, ACSS1, LINGO3, PCYOX1, NIPAL3, CXXC5, H2BC3, TRAPPC2B, C2, TACR3, H3C3, CTAGE9, CFAP92, PLLP, PPFIBP1, VIT, UGT2B11, CSNK1G2, TNFSF8, ASCL4, GBP5, SACK1C, FAM135A, ADRB3, ANKUB1, ADAM22, FGF13, CKB, PTK2, SLC4A4, CSNK2A1, PHLDB3, CCDC152, LRGUK, IL15, GDE1, BPI, TTLL10, PRELID3A, SLC7A14, SCGB2A2, SLC2A7, PCDHA9, CHFR, FREM2, PLD1, PPP2R2B, GRIK2, CORT, PPA1, WDR33, KIF11, MCF2L, CFAP418, KIFC3, PDGFRA, XK, GYG1, ANP32D, EPM2A, PPP1CC, TLL2, KANTR, OR4D1, ST8SIA4, PPP2CB, FYTTD1, RASSF4, ANKRD33B, ABCG8, KBTBD11, FADS2, KCTD8, CTNNB1, GJA5, PRKAR2B, ZNF680, CMPK2, CTSL, PXMP2, CFAP97D1, SACM1L, GPR55, MME, CENPF, VGLL4, PPP1R14B, SOX11, TTC39B, COL18A1, PDE3A, ADAT3, HEXB, DCAF17, PSAT1, PEAK3, COL11A1, H2AC14, OSM, RPS27, DPT, GABRG3, DPYSL2, SEL1L3, APOL3, SGSM1, OLFML1, LRMDA, WARS1, SERPINE2, FBLL1, GRHL1, COL4A3, ANTXR1, CEBPA, CEL, CASZ1, CASP1, HSF5, COL28A1, SREBF2, ZNF3, JUP, ZNF695, LRRC53, MCTP1, PROK2, MGAM2, PPIP5K2, SYTL4, CFHR3, SLC25A53, SASH1, NTMT1, HPSE2, BHLHE22, CLDN3, UBXN4, ARL11, MERTK, H2AC16, GSTM4, FBXL18, TARS1, HSPB3, CEP41, SMIM10, KCNJ15, PRRG4, RUBCNL, NPW, GNLY, DES, NXF1, ANKRD42, APCDD1, POU2F2, H1-3, RPL26, DNM3, SLC6A11, FRZB, POTEE, GNA15, GPC5, CLN5, DMTN, H2BC26, TUSC1, WDR20, TANC2, MAPK1, NDUFAB1, IL1RAPL1, ZNF251, ZNF433, C3, BAIAP3, LRRK2, ERBB2, EPB41L5, MPC1L, MAP3K21, MED13L, IGFBP3, DRAM1, PLTP, MGAM, ASAH1, DPPA3, TSC22D3, FANCD2, NHS, PDE4DIP, PNMA6F, FCRL5, ACTR3, PTPN6, CCL5, CAPNS1, DYNC1I1, LBH, CNIH1, SLC6A8, SPAG16, SF3B3, MIA2, CYP11A1, RNF43, DYNLRB1, CATSPERB, TTC9, KLHDC7B, FGFR1OP2, EFCAB10, GPR88, GRB2, POU6F2, CTAGE6, LMBRD1, PTGER3, BCL7A, SLC35H1, CLDN7, BCL9L, ZBTB7B, PGM5, KCNJ11, ARRDC5, WFDC1, PAK6, SRARP, DRD1, OAS2, RABEPK, PAEP, DENND5B, FHL2, NECAB1, WDR45, FGFR2, TPM3, IGF2, SP5, LRFN5, LAMC2, HMGCR, ACSS3, LMAN1, DTNA, RNLS, NELFA, CNOT3, RPL38, ACSM4, NCOA4, ITGA8, TRAK1, NCF1, ABCC9, CD300LG, ZNF37A, PGBD5, PIM2, DUOXA1, EMB, BIRC5, GULP1, PAWR, UCP2, CAB39, MIF, ENTHD1, KCNMB1, WNT9B, ESRRA, KPNA2, WDR17, SYMPK, SERPINA3, FTH1, DGKK, PPM1L, TBX18, FGF7, C11orf58, EEF1D, SIAE, SOX2, CLUH, CXADR, FCHSD2, TIGIT, SUMO4, GPBAR1, MAGT1, SLMAP, ADRB2, STX7, SPATS2, RNF225, TRPM4, CD226, LHX6, GALNS, FAM81A, MC2R, RPS3, UBE2QL1, TMEM132D, HOXB9, RPP25, PAPOLA, CD34, IPO8, NOVA2, MBD3, PHLPP1, NKX3-2, DUXB, PTRH2, FOXJ3, SLC15A4, CAPRIN1, NES, DSCAML1, H2AC13, PLEKHA7, IL7R, CSNK1G1, ZNF208, CANX, G0S2, ADGRA3, MAX, RPLP0, STAT5A, AOC1, VWA5A, FAM241A, RASSF7, PCDHA4, ANK2, ARHGEF9, FAM131B, COG6, DNAJC22, PTGIR, ACSM5, APBB1IP, GIMAP2, LIPG, SHISA2, KLHL13, PRRT1B, NEURL1B, ANKRD18B, SNCA, ERO1A, SIAH3, LRRC56, AJUBA, GCNT2, TMEM108, CYP2C19, KLF2, FMOD, MADCAM1, KRT33B, NME2, CXCL8, TNNI1, NR2F6, CCL14, CDH5, GPR150, ESR2, ZNF787, INO80C, CCDC80, PDE10A, GPRC5C, AUTS2, CALCB, ISYNA1, HOXC8, PLN, SH3D19, TMEM213, KLHDC1, DMD, CLCN1, TMEM45B, WDR93, DNAJC10, BAK1, AGR2, C12orf76, UBE2C, RPS10, KDM4C, FAM131C, RNF186, ACRV1, CDC42EP3, PIP5K1B, NTNG2, STXBP6, SLC3A1, TSPAN14, SERPINF1, CDH3, CYB5A, SYNPO, TIPARP, UNC5C, STOX1, CCDC187, UNC13A, MMP21, IGFL3, HPN, GUCY2D, PLAUR, CISD1, IKZF1, STMND1, ENPP6, TNFSF15, EBF3, SPACA4, HS3ST3B1, CD164L2, LIPE, KIAA2012, H2AC11, DUSP19, RNF180, CD151, KRT12, BTN2A2, DLGAP2, GPR22, MDGA2, HMGCLL1, FBXL7, MINAR2, NRXN3, EIF5AL1, CATSPERT, DBX2, MESP2, MVB12A, ANGPT4, NTN1, DCDC2, KCTD16, TTC7B, LYVE1, MANF, DBN1, GAL3ST1, MACF1, PRR18, MT1G, MFSD1, TRIM59, HRCT1, TMEM200C, GCNT3, BMP5, AK7, MAS1L, DPEP2, PPP2R1A, MYOCOS, LRCH1, OTUD7A, POMP, TIMP1, CFAP107, SRSF3, MDGA1, CD48, SLC5A12, BCAN, CCDC34, ST8SIA2, SLC4A2, STK17B, SERPING1, QSOX1, MFAP3L, VSIR, DLX5, TTYH2, PRXL2A, XPR1, SARAF, FARP1, OPTC, BRAF, CH25H, GRB7, MAGEE2, NOG, ARHGAP45, GLRX, KCNK12, CAPZA2, AGTR2, CCND2, GINS4, NKIRAS1, MAS1, PARM1, KLF17, CLN8, HRH2, CDC42SE2, PRB2, GFPT2, ARHGAP25, EPHB2, C8orf34, MAPK9, NR6A1, CACNA2D4, TRIB2, GALM, ACSF2, GATM, LIMA1, TBX1, MB21D2, H3C10, PCDHA5, IGSF6, PLPP7, DOCK9, PDGFC, ZNF773, GUCY2F, CNKSR3, TMC5, S1PR3, PEAK1, C1GALT1C1L, SLC17A8, LAMB3, CPNE8, ARL10, CATSPER2, GSK3A, GAMT, GHDC, SHE, CACNG8, EN2, C5orf63, TMBIM1, SEMA4F, CLTB, FFAR1, ATMIN, CELA3B, AVPR1B, CD69, MSRB3, TOR1AIP1, TMEM176B, KCNAB2, HTRA1, NDNF, EXOC6B, H3C7, RNPS1, ART4, FUT9, SLFN14, GPR137, PAPOLB, CSTA, FAM47E, RAMP1, LONRF2, RNF223, FOXC1, NR5A1, ACP3, DSP, THAP6, ANKRD66, ZBTB8B, NLGN1, HPGD, CD24, KIAA1191, HECTD2, PAK4, LRBA, ANXA2, MN1, NLRP14, CD2BP2, ENPEP, CNDP2, C1QTNF1, H1-5, NOL4L, PTPRZ1, GPR25, RGS4, CTNNA1, COX6C, SLC9A4, DPYD, LRRC59, C7, KLHL33, OSBPL6, C1QA, DGKE, ELK4, HEBP1, CHRM3, ZBTB25

Column: AOGS-101-1074-s003.xlsx-ECVSEU_expr_diff_pvalue_filter-Unnamed_9
Caption: EC tissues, of which 656 genes were up‐regulated and 581 down‐regulated (Figure 4A, Table **S6**)  Table S6  Click here for additional data file
Genes (1110): OR10H1, PRXL2A, C3orf80, SCNN1A, AUTS2, NUP50, GRB7, PLOD1, IWS1, TIPARP, PTPN6, SYTL4, FARP1, H2AC14, AVPR1B, NELFA, WDR45, PPP2CB, SUGCT, MFAP3L, DBN1, PEAK1, IGF2, HECTD2, CCL5, THBS2, H3C7, FGFR1OP2, CAMKK2, CYB5A, SLITRK2, VSIR, PPP2R2B, CXXC5, ARSD, GINS4, KCNK12, GPX3, LRRC59, MINAR2, FAM131C, KIFC3, GRB2, ACSM4, EBF3, CDC42EP3, MERTK, TRMT9B, PAPOLB, CMPK2, IL1R1, XKRX, POU6F2, PCDHA4, DYNLRB1, PGRMC2, MC2R, IL11, LRRC4C, SHANK2, RPP25, CER1, TSC22D3, PAICS, USH1G, NR6A1, ATP6V1C2, TCERG1L, PITPNA, SLC4A4, RPLP0, OLFML1, PAWR, PAK3, CDH5, TENM4, SPAG16, B4GALT1, ART4, ARL14EP, UBXN4, HASPIN, MAPK1, TIFAB, PPFIBP1, CFAP97D1, COL4A3, C1QL2, GPNMB, CXADR, SKOR1, SGTA, SYT7, PDGFRA, LAMC2, TRAPPC2B, PHLPP1, SIGLEC9, CAMTA1, GLP2R, ARPP19, FPGT-TNNI3K, SARAF, GAL3ST1, ANKRD13D, SIN3B, RASEF, GUCY2F, PLEKHA5, CD163, IGFBP3, TMBIM1, TBXAS1, SPATS2, TBX18, CTNNB1, CITED2, STOX1, LHX9, SLC4A2, ADAT3, ECI1, CA12, DDX55, PAK4, PDLIM5, FREM2, CYP2C19, DGKI, GSTM4, POLD4, PTDSS1, UGT1A1, DSTN, JAKMIP2, SEPTIN9, DYNC1I1, SOX2, TMA7B, TNNI1, GUCY2D, HTRA1, CTSS, ZNF773, LIPG, DRAM1, CYP7A1, RGS4, NCOA4, GCNT2, SLCO2B1, SCGB2A2, MUC6, LMAN1, GBP7, TRIM59, NME2, NR5A1, BCAS1, NF2, TSPAN2, CD276, SH3D19, SCARB1, RNF43, PGBD5, HNF1B, C17orf113, UNC5C, KCNJ13, CCDC187, KPNA2, CAPNS1, FBLN1, PRKAR2B, PIEZO2, RABEPK, LYVE1, FSD1L, ADAM22, LRFN5, WFDC1, TMPRSS15, SSR1, MRPL23, HMOX1, KIAA1191, ST8SIA2, G0S2, GALNS, COLEC12, CELA3B, PTCH1, DNAJC10, MIA2, CITED4, EMB, FAM47E, VIPR2, STC2, MESP2, AK7, MAGT1, H2AC16, SACM1L, OSM, C1orf226, NDST3, PRB2, BLTP1, CSRP1, SERPING1, SNCA, PLPP7, CPEB1, RASSF4, RAB44, PROX1, CABP1, STT3A, CNRIP1, PIH1D2, WARS1, TRPM4, PHF20L1, PERP, TTC22, PLCB1, NDUFAB1, KLHL10, FAM131B, GHDC, STXBP1, TNFSF8, DCAF17, KCNJ11, FCHSD2, TMEM236, CLDN7, GLRX, VASH2, PHLDB3, CFAP107, ADAMTS1, CD81, GABRA2, TMEM200C, JUP, NTMT1, AEBP1, DEPP1, KSR1, PDE4DIP, CSNK1G2, ABCD2, FAM81A, PLA2G6, MGAM2, PNMA8C, VSTM4, DGKE, RALGDS, S1PR3, JPT2, IL15, DOCK9, MGP, IKZF1, MADCAM1, PIM2, CDH3, SPACA4, BRAF, NECAB1, H3C1, SLC3A1, SREBF2, ZNF729, LRMDA, NXPE3, TIGIT, CFAP92, CLUH, COL11A1, CDH23, PTPRZ1, GDE1, ABRAXAS1, MRPL42, WDPCP, LRFN2, TLL2, CATSPERT, HS3ST3B1, GSK3A, GJB1, CASQ1, CALD1, LAMA4, EPB41L5, ZNF433, AKAP13, AGR2, LRP1, DNAJB13, GPRC5C, MMP21, ENPP6, DPEP2, RPL38, PTGER3, PEG10, HOXB9, PDE3A, TPRG1, KRT33B, ARHGEF38, RUNX2, IL1RAPL1, RPL26, EXPH5, FGF13, MME, PLS3, LRGUK, CUX2, ERO1A, ST8SIA4, MGST3, CNOT3, BMP3, TNFSF15, MPC1L, HRCT1, SLFN14, HTR1B, RNLS, SLC40A1, PROS1, MGARP, C8orf34, CTAGE6, DLGAP2, CEP41, CAB39, LRRC53, ASCL4, MN1, PMP22, GABRG1, ZNF527, MYH9, CD79A, SIRPB1, TRIOBP, CCDC80, MANSC1, KRT8, TMEM125, FUT9, BCL7A, PALLD, NEURL1B, CYP19A1, PDGFC, CSNK2A1, C2orf66, SPRR2F, SIAE, DACH2, LRPAP1, SLC22A23, HSD17B2, KANTR, CFAP54, DLX5, ANKRD18B, NHS, HPN, FBXL18, FOXC1, CCDC88A, BAK1, PROK2, ODC1, CNIH1, ADRB2, UBE2QL1, CFAP221, CLDN10, LINGO3, MYOZ3, H2BC9, SLC17A8, SLC15A4, TBX15, DUSP19, NFASC, GPR25, MB21D2, CANX, CFAP418, H2AC12, CBX2, OTUD7A, SEMA3E, NTRK3, FBLL1, DTNA, TPPP3, KCND1, CHST13, KBTBD11, GRHL1, ZNF208, APBB1IP, PXMP2, BAIAP3, ME2, TTYH2, DCN, CRYZL1, TNFSF14, GRIK2, KNOP1, NAP1L4, CXCL8, CNKSR3, TMEM45B, SYT15, EPOP, TRIP10, SPI1, THAP6, ZEB2, NTN1, SUMO4, SRARP, TANC2, ZSCAN1, RASSF7, KCNJ15, EDDM3A, TRIM67, C1GALT1C1L, TCIM, PCDHA5, CCSER2, HCAR2, SCRT2, CEL, PDE10A, GYG1, KLHL33, POTEE, NKIRAS1, COL28A1, MGAM, RERG, TMEM213, TTLL10, PARM1, CRYAB, TSPAN14, CFAP65, CYP11A1, ADAM23, PTPA, POU2F2, MEIS2, IGFL3, ASPH, RNF141, APPL2, ANKRD44, LRIG3, MDGA1, SIRPD, ADPRH, ANGPT4, GCNT3, CDH15, HMGCR, GJA5, GAB3, TRAF4, LHFPL4, CCL14, LRRK2, DCDC2, TPM3, ERBB3, SSTR2, ST8SIA6, EZHIP, SLC25A53, KLF17, LOX, UNC13A, ARL10, DRD1, UCP2, PTPN3, XK, HPSE2, SHE, RNF180, NOL4L, CDK5R2, ITGB1, FMN1, ZMAT3, CCDC33, CAPZB, CXorf38, COL16A1, ZNF440, CACNA2D4, SLC2A7, ERBB2, THBS1, BGN, ARRDC5, LHX6, ZBTB45, SIAH1, ZNF26, CLDN3, PRR18, ADGRL2, PCDH19, SRSF3, SOX4, RNF186, CYP4F11, TMEM47, PRRG4, CD2BP2, HOATZ, CATSPER2, BMP5, RMND5B, RAMP1, PAPOLA, NACA, TAAR1, DGKK, RAB3IP, BCL9L, ANKRD66, CD164L2, TMEM132D, LMBRD1, HSPB3, PLLP, DYNLT3, GPR55, PROK1, DENND5B, CTNNA1, FAM135A, MSRB3, PTK2, ABL1, SLC6A8, GMFG, CYBRD1, ACRV1, AOC1, FOXJ3, ASCL1, TRAF3IP2, SMIM10, RNF223, EPN1, SIGLEC1, EPHA10, NKX3-1, DPYSL2, CALCB, AJUBA, CTSL, ADGRA3, GMNN, TMC5, SLC16A10, DPYD, FGF7, UNC5D, ZNF365, CCDC152, CFHR3, TOR3A, LRCH1, STAT5A, ACSS3, PEAK3, MZT2B, OPTC, PDK3, VWA5A, ENPEP, RTRAF, TTC7B, ZNF23, HPGD, CHST9, TRAK1, NTNG2, FBXL7, DES, PLEKHA7, PSD2, FKBP4, ACTBL2, SLC7A14, MCTP1, GIMAP2, CDK2AP1, ZNF549, HYAL2, INPP4B, NCF1, CTLA4, GNLY, PREX1, RPS10, H1-7, COL18A1, GPC5, SLC9A4, SERP1, OAS2, SF3B3, POMP, ZNF124, MPHOSPH6, MBL2, IL7R, RAB3C, CKB, ATMIN, TTC9, VDR, PDE1C, TARS1, LBH, HEBP1, UTRN, STMN2, GPR22, PSMD8, ZNF483, MIF, CCN3, TIMP1, ZNF37A, WDR93, NLGN1, WNT9B, ENTHD1, ASAH1, MFSD1, FCRL5, NDRG2, MYO5B, LEKR1, TACR3, FAM241A, ARHGEF7, CD300LG, APCDD1, TRIM44, PPIG, E2F2, CDC42SE2, PNMA6F, VIT, LRBA, DPT, KIF11, NOVA2, C11orf58, KLHDC7B, PIMREG, TST, C4orf54, CD69, ZNF787, HOXC8, NES, NDNF, MAGEE2, CTSB, GRAMD1B, GABRG3, ANKUB1, OVCH2, ELMO1, SUCLA2, ANK2, SEMA6B, KRT12, STX7, PUS1, TMEM154, AKAP12, C5orf63, H3C11, PAEP, HID1, ESR2, MAB21L1, ANXA2, FOXC2, H1-5, EFR3B, NXF1, GPC1, NIPAL3, CDK16, ZBTB7B, PLIN5, PLTP, TPH1, URGCP, RBM20, MYOCOS, ACSF2, EHF, GPR137, CSTA, SLMAP, KCTD8, GLUD2, NOG, H1-3, ZNF3, TTC39B, TSPAN4, LRRC56, NPW, PRELID3A, CCT3, INO80C, MAPRE2, CGREF1, TMEM17, VGLL4, MACF1, SYTL2, SIAH3, PPM1L, SOX11, SOWAHD, RIMS3, ADRB3, PRKAB1, LIPE, VSNL1, ACSM5, SEMA4F, TUSC1, RIN3, NRXN3, SULT1B1, ZNF251, LONRF2, PTTG2, DNM3, DUXB, CACNG8, SDCBP2, BAG1, ARHGAP45, MDGA2, CREB3L1, BCAN, ANKRD42, NKX3-2, ZNF589, PKDREJ, CLN5, DSCAML1, KCTD16, CHD6, EPB41L4B, FXYD3, PCYOX1, MCF2L, GREM1, ACTR3, UBE2C, CD151, SPINT2, GPR150, CAPZA2, HRH2, RNASET2, ERGIC1, GIMAP6, ITGA8, PPT1, FAM234A, H2BC3, HRH4, ABCC9, CD48, CPEB3, H2AC13, APOL3, FTH1, C1QA, MAP3K21, IPO8, CXCR6, SNTN, SMAP2, DBX2, COX6C, ADD2, SKA1, ESRRA, ARHGEF9, STK17B, RPS27, ZIM2, NCOA7, HEXB, MPV17L, ACCS, RPS6KA2, FADS2, FANCD2, KLHDC1, DHRS9, CNR2, B4GALNT3, CACNA1G, SGK1, PGM5, ADAM19, FGFR2, SHISA9, STX18, GRIN3A, LEPROTL1, NAA60, SEC14L1, AKAP6, CXCL12, PKD1L3, DPP6, LIMA1, HNRNPC, H2BC21, PEX14, FPR1, BCL11A, SP5, LRRC26, PLD1, H3C10, FGF12, PPA1, SLC1A3, FZD7, L1TD1, OR10Z1, SLC35H1, FYTTD1, DMD, RNF225, CDC6, MARVELD3, BMP4, GK3, CLN8, QSOX1, SLC6A11, ZBTB8B, PPP1R7, FEM1B, PCDHA9, SLC26A11, MEF2C, XKR4, ANKRD33B, DTX3, OR1J1, SEL1L3, ITGB2, THBD, RCN1, IQANK1, MANF, CPNE8, EXOC6B, SGSM1, PIP5K1B, CCND2, SYNPO, DSP, NR2F6, KCNMB4, EPHB2, ANKMY1, ZNF695, PPIP5K2, ANP32D, CENPF, OPTN, FFAR1, GLIPR1L2, CD24, WDR17, BPI, PTRH2, CCDC34, SDR42E1, CDH1, RPS3, XPR1, RUBCNL, PRRT1B, DMTN, CORT, ERO1B, MGST1, COL12A1, BTN2A2, TRIB2, FRY, GLMP, LGALS3, KDM4C, ISYNA1, C7, GATM, NPAS3, RBM17, PPP1R14B, SC5D, SARS2, EEF1D, ARK2C, STX5, BRIP1, WDR33, LAMB3, MED13L, ZNF680, DNAJC22, EIF5AL1, NFE2L2, SEMA3C, SLC5A12, TMEM108, CHRM3, KCNMB1, GPBAR1, CTAGE9, KCNAB2, PTGIR, GULP1, CFI, KIF4A, MVB12A, LRRC49, TOR1AIP1, KLF2, FMOD, AGTR2, H4C13, CTNNA2, GPR63, SASH1, H2AC11, PLN, PPP1CC, STMND1, ZBTB25, MARCHF3, CASZ1, GNAL, STXBP6, SSTR3, GLT8D1, IGSF6, IFNA6, ASB4, SMG1, GP5, LYZ, CISD1, SERPINF1, NDUFV2, SHISA2, CHD7, A4GNT, MAS1L, PTK7, CHFR, C2, OSBPL6, PPP2R1A, CATSPERB, KLHL13, GALM, ATP5F1A, CSNK1G1, MAPK9, CTSF, GFPT2, CNDP2, GNA15, CALCOCO1, MPPED2, SYMPK, C1S, CD34, EPM2A, MAS1, ELK4, PLAUR, TMEM229A, C1QTNF1, MAX, CD226, BHLHE22, STRA6, HMGCLL1, PHF12, KCNS2, ARL11, MECOM, ANKRD34C, NLRP14, TMEM176B, GRIN2A, ACP3, UGT2B11, PTPRC, MT1G, IFIT1, WDR20, DPPA3, TBCEL, RCVRN, MYEF2, TMEM130, BIRC5, TOP2A, PEG3, RSPO4, GBP5, C3, JAZF1, ACSS1, RNPS1, CPNE4, GPR88, HYDIN, HSF5, PAPPA2, LIX1L, H2BC26, H2BC14, CASR, EFCAB10, GAMT, PTPRB, FRZB, SP9, C12orf76, COG6, CLTB, SERPINA3, PSAT1, PLCH1, CEBPA, SPATA17, TMED3, SACK1C, PRMT2, SERPINE2, ABCG8, CAPRIN1, TBX1, CH25H, ANTXR1, DOCK4, ARHGAP25, KIAA2012, ACKR5, STIP1, TSPYL6, FHL2, CASP1, MBD3, CLCN1, OR4D1, ACTG2, COL1A1, EN2, SPTBN1, SPRY1, ZNF574, MGAT1, DUOXA1

Column: AOGS-101-1074-s001.xlsx-Table_S3-Unnamed_7; AOGS-101-1074-s001.xlsx-Table_S3-Unnamed_9
Caption: ZNF420, EIF5A2 and ESD. In contrast, 24 mRNAs were gradually decreased (Figure 2D–F, Table **S3**)  Table S3  Click here for additional data file
Genes (30): ADRA2C, MPV17L, RASEF, TRUB2, PCP2, ZNF420, PEDS1, NOPCHAP1, HDLBP, SEPTIN9, KPNA5, CD44, CHMP4C, GPR160, PIP4P2, SMG5, CREB3L1, OSTF1, CTNNA2, KCTD11, CAPNS1, MARVELD3, TRPM4, DSP, UBALD2, GCNT3, PSD4, ESD, DYNLRB1, EIF5A2
